Paper: PMC6864596
Source: Rummagene, which extracts columns of genes from supplementary tables. Genes are given as human symbols even where the study used another organism, and not in the table's order.

Column: main.nxml--Genotype
Caption: [5]. In all cases, clear thresholds for the initiation of ribavirin therapy remain undefined. **Table 1**  Summary of known relative virulence, species affected and mode of transmission for different strains of HEV [5], [15], [16], [17], [18], [19]G1G2G3G4G5G6G7
Genes (6): GPANK1, C6orf47, CLIC1, MSH5, BAG6, PRB3
